Gene lists read by software from the paper's tables and supplementary files (Rummagene). Names were converted to human gene symbols, whatever the organism studied; row order is not kept.

Genes (41): CCNE1, OXCT1, ARHGEF11, ZNF587, POLR1F, PBX4, TRAIP, EGFL6, PIGW, PTRH2, ZBED8, FOXN4, NAA15, SCMH1, CRACDL, DNAJC18, CLEC5A, PRICKLE2, GINS4, CAD, ZNRF2, POLR3D, GALNT16, GMNC, TP73, TMEM200B, FHIP1A, CD69, PKN3, FUT4, CDKN1C, POLA1, ZNF596, TMEM187, CLEC4A, HDGFL3, DPY19L2, ATAT1, FZD8, RELL1, RBM34
Column: 41392_2023_1511_MOESM2_ESM.xlsx-E6b_Regulatory_unit_top_genes-Unnamed_1278
Caption: to various clusters using well-established sets of marker genes (Fig. 3c and Supplementary Data **1**)  Supplementary Data 1

Genes (29): EVL, MTFP1, RECK, TTLL6, ZNF473, REG4, MAP3K7CL, RANGAP1, RANGRF, HDAC8, MLLT10, SLX4IP, GMEB2, VIL1, LRRC8E, ZNF438, HCAR1, HYLS1, ASGR1, AASDH, ZNF775, ZNF267, TCFL5, DPF1, RNF182, CRHBP, PPIP5K1, KDM1A, NUP160
Column: 41392_2023_1511_MOESM2_ESM.xlsx-E6b_Regulatory_unit_top_genes-Unnamed_1279
Caption: to various clusters using well-established sets of marker genes (Fig. 3c and Supplementary Data **1**)  Supplementary Data 1

Genes (41): B3GLCT, MMAA, TBC1D24, NOL6, SRSF5, SLC12A5, TRAPPC9, SAXO4, CCDC97, DIO1, SYT17, SPACDR, NAIF1, HID1, ZNF587, UCHL1, TCF21, CYB5R5, IL1R2, WWP2, CNIH2, METTL4, TRIM37, BBS4, CHRNA7, CTF1, DNER, MUC2, RRP1, FAS, ADORA2B, IFI16, CENPU, PDZD4, PLG, RBM24, DYDC2, IRF3, TRIM52, EPB42, MDC1
Column: 41392_2023_1511_MOESM2_ESM.xlsx-E6b_Regulatory_unit_top_genes-Unnamed_1280
Caption: to various clusters using well-established sets of marker genes (Fig. 3c and Supplementary Data **1**)  Supplementary Data 1

Genes (43): SDHD, SLC12A4, TSC22D1, FAF1, TIMM8A, FDX1, PM20D2, SLC25A5, TNNT3, LAYN, SFRP4, NOTCH4, APCDD1, CD9, TAS2R19, RTN2, TIRAP, CACNB4, SULT2B1, MCM5, CAPNS2, MTSS1, DEPDC7, KRT14, ACSM3, ATP5F1A, ZNF891, C1GALT1, NGFR, HEMK1, CKMT1A, ECH1, SNX31, SIRAL1, CYB561D2, ANKRD49, SURF6, ADH7, FOXE1, CYP4B1, DECR2, SDK2, GRM3
Column: 41392_2023_1511_MOESM2_ESM.xlsx-E6b_Regulatory_unit_top_genes-Unnamed_1281
Caption: to various clusters using well-established sets of marker genes (Fig. 3c and Supplementary Data **1**)  Supplementary Data 1

Genes (41): SLC4A5, RARS2, SLC25A24, CALD1, ING1, SLC12A7, RGL1, RGS17, THRA, SP2, SETD1A, KIF6, ZNF10, PPP5C, GRAMD4, ZNF777, PER1, RNGTT, AKAP12, INO80D, STK17B, HPS6, SLC23A1, SH3RF3, BRSK2, CBX7, TNS2, ZNF200, TGFB1I1, CCDC110, SUSD3, USP25, ASB4, ANKS1A, ZNF771, OGN, SFR1, CACNA2D2, CLUL1, MBNL3, RNF180
Column: 41392_2023_1511_MOESM2_ESM.xlsx-E6b_Regulatory_unit_top_genes-Unnamed_1282
Caption: to various clusters using well-established sets of marker genes (Fig. 3c and Supplementary Data **1**)  Supplementary Data 1

Genes (37): TAF13, MID1IP1, LPGAT1, STYK1, ANKRD40, KLHL31, AMIGO2, MAOA, FOXK2, NBPF15, CTNNB1, DENND6A, CNOT9, CDKL1, RIN2, CPLANE1, PDE1B, GDAP2, ZNF771, FITM1, HLF, USP2, PGM2, PAN3, ZNF624, HSPA13, DNAJC28, MFSD2B, B4GALT1, CEP162, TRIM37, SRRD, LIPT2, CABYR, KICS2, CRYBG3, SPIN4
Column: 41392_2023_1511_MOESM2_ESM.xlsx-E6b_Regulatory_unit_top_genes-Unnamed_1283
Caption: to various clusters using well-established sets of marker genes (Fig. 3c and Supplementary Data **1**)  Supplementary Data 1

Genes (30): POLD3, RAB13, KANK3, SERPINB7, SFXN2, ECM1, KIF13A, APOBEC3F, HIP1R, GAS2L2, MTRR, C2orf92, ATF5, EXT1, SDS, FAM78A, CRLF1, MOBP, H2BC12, TIMP4, FBXW12, PRDM4, GAB3, FLCN, MTMR11, SIL1, EML2, DIO2, BLK, DHX35
Column: 41392_2023_1511_MOESM2_ESM.xlsx-E6b_Regulatory_unit_top_genes-Unnamed_1284
Caption: to various clusters using well-established sets of marker genes (Fig. 3c and Supplementary Data **1**)  Supplementary Data 1

Genes (40): IFIT2, ABCC2, SAA2, XAF1, CXCL6, PRR16, ASS1, GPR183, TRIM22, MX1, CMPK2, SRD5A3, MYOC, ELMO2, RETN, LILRB1, IFIT3, METTL13, IFIT1, IDO1, OAS2, LMNTD1, ZP3, ZBP1, TNF, NTM, MEN1, CCNYL1, KLHDC7B, DDX60, WASHC4, IFI44, RIGI, CWH43, IFI44L, DACH2, BTBD9, ISG15, HERC5, ZNF839
Column: 41392_2023_1511_MOESM2_ESM.xlsx-E6b_Regulatory_unit_top_genes-Unnamed_1285
Caption: to various clusters using well-established sets of marker genes (Fig. 3c and Supplementary Data **1**)  Supplementary Data 1

Genes (39): ESRRG, SULF1, BCL6B, NDST1, INTS4, BYSL, HMG20A, FAM50B, FAM149B1, COA7, CPLX1, TMEM17, TMSB4Y, DMC1, IL22RA1, RPS6KL1, DDX11, UBOX5, RASA4, FBXO30, BICD1, MSANTD4, EMC1, ZNF180, LILRA1, FKBP5, ZNF587B, MMP28, RAB11FIP2, CPT1C, TAF4, BIN3, HAUS8, ERCC5, PACRGL, NTSR1, C19orf18, NMD3, GPER1
Column: 41392_2023_1511_MOESM2_ESM.xlsx-E6b_Regulatory_unit_top_genes-Unnamed_1286
Caption: to various clusters using well-established sets of marker genes (Fig. 3c and Supplementary Data **1**)  Supplementary Data 1

Genes (41): C1QTNF9, ACTG2, RETN, F8, PCDH17, FERRY3, HAUS2, MAMLD1, ACTA1, MT1M, BICD1, PLA1A, HAMP, RIC1, ZNF43, MAP3K7CL, TGFB1I1, TRIM3, LIMS2, MAPK11, GPER1, IFNGR2, SAMD5, ZNF438, DES, GPR4, SUFU, ZNF670, KLF16, RRM2B, LTBP4, INTS4, HOXA9, RHOJ, SMTN, NLRP8, TEAD4, SLC24A4, KL, SLC16A6, ZNF525
Column: 41392_2023_1511_MOESM2_ESM.xlsx-E6b_Regulatory_unit_top_genes-Unnamed_1287
Caption: to various clusters using well-established sets of marker genes (Fig. 3c and Supplementary Data **1**)  Supplementary Data 1

Genes (35): PABPC1L, ABCB9, POLE, TFF1, RRP15, ADAMTS17, GIN1, PSD, CHAF1A, SERPINB4, HS1BP3, ZKSCAN2, SPIRE1, ZNF236, HSPA13, CDC73, ZFAND2A, CTPS2, ADAM17, NOP9, SGPP1, RPTOR, SMYD4, MKNK1, CD79A, CCDC9, SRCIN1, SYNJ2, METTL23, VPS16, RAD51D, METTL6, ZIK1, UPP1, ZNF202
Column: 41392_2023_1511_MOESM2_ESM.xlsx-E6b_Regulatory_unit_top_genes-Unnamed_1288
Caption: to various clusters using well-established sets of marker genes (Fig. 3c and Supplementary Data **1**)  Supplementary Data 1

Genes (41): CA6, KAZN, HHIP, MLXIPL, SFTPA1, LRRK2, ETNK2, CDH7, CFP, FRMD4A, ARRDC4, C2CD4A, IL2RG, TSPYL5, ZNF587, GGT1, GSTO1, MPP4, RNLS, PINX1, TMEM255B, RASL11A, HAUS6, CADM2, SCN4B, C4orf50, WFDC1, ZNF354A, HAUS4, POLD1, PEBP4, PER3, EBF1, SFTA2, PCTP, ZNF771, SFTPD, THUMPD2, ID3, ZNF823, CRABP2
Column: 41392_2023_1511_MOESM2_ESM.xlsx-E6b_Regulatory_unit_top_genes-Unnamed_1289
Caption: to various clusters using well-established sets of marker genes (Fig. 3c and Supplementary Data **1**)  Supplementary Data 1

Genes (48): CCL20, TNFRSF10A, VLDLR, SCARA3, ADRA2B, HHAT, WTIP, TMEM268, TMLHE, FHIT, ZC3H12A, PLAUR, FAM229A, EMP1, SEMA4B, PLAU, HPSE, LIMS1, MLYCD, PLEKHG6, CRYM, PSD4, ARHGAP44, ZHX2, ZNRF3, RAI14, HIVEP3, CLN5, LTB, ZNF814, AADAC, SMPDL3A, CTSL, SP4, KIAA0040, SLC25A16, VCAM1, ZBTB17, EXOSC2, HID1, EMP3, HSP90B1, MYH3, DSCAML1, SOX9, POLR1A, SLC25A22, ELP3
Column: 41392_2023_1511_MOESM2_ESM.xlsx-E6b_Regulatory_unit_top_genes-Unnamed_1290
Caption: to various clusters using well-established sets of marker genes (Fig. 3c and Supplementary Data **1**)  Supplementary Data 1

Genes (40): ASXL1, SLAIN1, CARD11, CXCL10, SAG, SFXN3, PNMA1, CCNA1, DTNBP1, RPS6KA1, TRIO, CCL18, CEP78, SYTL4, CA10, LTN1, RAB42, PRKACB, YTHDC2, NECAB2, CD36, EVL, CCDC14, ZNF212, IL23R, IL5RA, CAPRIN2, TNNI3, GRB2, MMP13, MEGF8, BLK, LACC1, PLXNA3, CCK, QTMAN, USP13, PITPNM1, CHORDC1, PPP1R2
Column: 41392_2023_1511_MOESM2_ESM.xlsx-E6b_Regulatory_unit_top_genes-Unnamed_1291
Caption: to various clusters using well-established sets of marker genes (Fig. 3c and Supplementary Data **1**)  Supplementary Data 1

Genes (43): FAM111A, CCZ1B, LMAN1, SP4, HIPK3, TNS1, NRDE2, CACHD1, COL9A2, NCF1, NFYA, POLR1E, VAV2, SLC18B1, HNF4G, NEURL4, UBXN7, ZCCHC14, PCYT1A, HCAR2, ANO7, ZDBF2, IL4, HPS6, COG7, RORB, USF3, MOV10, ZNF225, ZNF426, DPF3, GLCE, LAMA3, MAPK7, TRAPPC8, TBC1D22A, ZNF658, ZNF439, ZMYM2, ACBD5, ARHGAP42, MATN2, PGBD2
Column: 41392_2023_1511_MOESM2_ESM.xlsx-E6b_Regulatory_unit_top_genes-Unnamed_1292
Caption: to various clusters using well-established sets of marker genes (Fig. 3c and Supplementary Data **1**)  Supplementary Data 1

Genes (43): NUAK2, OSBPL7, ABHD17C, SAMD10, GTSF1, FBXO11, AKT1, ZNF160, RBBP8NL, ATXN2L, SLC38A12, SAMD1, MEF2D, PUDP, WDR5, UBE2G2, ARL16, USP6, ACLY, STK10, FLNC, FAXC, STX16, ZNF595, DGAT1, CAMK2D, ZNF263, KHSRP, IFFO2, ITGA6, ERMN, CKAP4, KCMF1, RBSN, ANGEL1, MLXIP, LARGE1, ATP2A3, FBRSL1, CACTIN, IMMT, DLST, SLC37A4
Column: 41392_2023_1511_MOESM2_ESM.xlsx-E6b_Regulatory_unit_top_genes-Unnamed_1293
Caption: to various clusters using well-established sets of marker genes (Fig. 3c and Supplementary Data **1**)  Supplementary Data 1

Genes (40): EAF2, NTS, PYGO2, SYNJ1, ZSCAN4, NSUN6, ITGA4, WDCP, DUSP8, TPO, ICAM4, NFATC1, PNPO, MZB1, EEFSEC, SERPINB10, TLCD5, SLC25A45, SGF29, MYNN, ZDHHC24, RAPGEF5, TSHR, FBXO44, IGLL1, SNX33, PLS3, FN3K, TTC28, SCAMP1, NANP, PLEKHA7, MYO15A, PALLD, VNN1, DPY19L1, PUS3, CEACAM7, AP5M1, NPR1
Column: 41392_2023_1511_MOESM2_ESM.xlsx-E6b_Regulatory_unit_top_genes-Unnamed_1294
Caption: to various clusters using well-established sets of marker genes (Fig. 3c and Supplementary Data **1**)  Supplementary Data 1

Genes (39): ARHGAP10, WIZ, TEX46, TOMM34, GLT1D1, GOSR2, PACSIN3, HERPUD2, THBD, HDAC11, RGS5, KRT27, KATNIP, CLEC2L, EFNA4, ZNHIT6, DCBLD1, ITGA7, ZNF319, ABR, PARP6, NFKBIA, RGN, TNK2, TENT5C, SLC27A4, TRAF3IP3, TLR10, PIK3C2G, ADGRB2, ZNF773, TYW5, SCLT1, STKLD1, TNS1, ZBTB49, LIMD2, SACK1G, HSD17B3
Column: 41392_2023_1511_MOESM2_ESM.xlsx-E6b_Regulatory_unit_top_genes-Unnamed_1295
Caption: to various clusters using well-established sets of marker genes (Fig. 3c and Supplementary Data **1**)  Supplementary Data 1

Genes (46): MRI1, MED7, RARA, CDKN2AIP, POLR2D, MDC1, DDX39B, TEAD2, ZFC3H1, CNOT4, CDKL5, CCDC92, RFTN2, COL4A2, UBXN7, FIP1L1, WWP2, PLCXD2, ZNF700, ZSCAN30, ZNF641, SOX5, CEP44, FAM13C, GPALPP1, ZHX2, CTTNBP2NL, USP5, PRUNE2, DNM3, ARAP3, LRIG2, TM2D2, NUAK2, FGD1, FGF14, SLC26A4, THAP6, USF3, CPOX, COG4, FAM8A1, DHODH, LRRC37B, ZNF683, RNGTT
Column: 41392_2023_1511_MOESM2_ESM.xlsx-E6b_Regulatory_unit_top_genes-Unnamed_1296
Caption: to various clusters using well-established sets of marker genes (Fig. 3c and Supplementary Data **1**)  Supplementary Data 1

Genes (43): ARHGAP42, BAG2, SYNJ1, LMO2, TSC1, ZCCHC3, KIAA0319, AOAH, RHBDL1, RAET1E, AGBL3, HPX, CEP72, GTF2IRD2B, SCAF8, ZMYND12, POU2AF2, KSR1, S100B, CRYBB2, TMEM175, AHDC1, WDFY2, CFAP47, TTLL6, FCER1A, SEPSECS, CACNA2D3, CYB5B, PNLDC1, SETD6, TNXB, ARSB, ADGRV1, ZNF516, GRAMD2A, VNN1, SPTLC2, NEK10, HDAC4, SMPDL3A, AP1S2, TMPRSS7
Column: 41392_2023_1511_MOESM2_ESM.xlsx-E6b_Regulatory_unit_top_genes-Unnamed_1297
Caption: to various clusters using well-established sets of marker genes (Fig. 3c and Supplementary Data **1**)  Supplementary Data 1

Genes (39): APBB1, PUM2, DNAH7, FAABTP, ABCA13, MTG1, CCDC80, ZNF479, MAP3K10, SAFB, BORA, RHOU, IFT80, DGKH, FOXP2, POTEI, TMT1A, SFXN2, SAA1, NUBPL, RGL1, MACF1, GAS7, PUS7, BTBD8, SLC10A7, SCRN2, JAK2, NEK7, CCDC136, PEX1, CENPE, TEAD1, PHTF2, MUC15, MRLN, SIX4, GUCY2F, ENPP5
Column: 41392_2023_1511_MOESM2_ESM.xlsx-E6b_Regulatory_unit_top_genes-Unnamed_1298
Caption: to various clusters using well-established sets of marker genes (Fig. 3c and Supplementary Data **1**)  Supplementary Data 1

Genes (50): BUB1, CRYBG3, RIMS1, PHF3, TTC3, ATRX, ZMYM4, ARGLU1, CRCP, VPS13A, ASH1L, ZNF638, ESCO1, N4BP2L2, CENPC, CHEK2, CHORDC1, PSMC3IP, FGD3, MYO1B, WAPL, SEC14L1, ERCC6L2, NHLRC2, OPA1, DDX39B, CDK12, RASSF9, ZNF644, ATM, DNAJC22, ALKBH1, ATP10D, TUT4, PPM1H, ZNF148, RUFY1, ZCWPW2, ASCC3, BPTF, NBPF10, WWTR1, DDX17, UBE3A, STAG2, MIA3, RSRP1, TOMM70, GSTM5, SMC5
Column: 41392_2023_1511_MOESM2_ESM.xlsx-E6b_Regulatory_unit_top_genes-Unnamed_1299
Caption: to various clusters using well-established sets of marker genes (Fig. 3c and Supplementary Data **1**)  Supplementary Data 1

Genes (42): RIPOR3, RBM39, BCAT1, ZMYM5, TOP1, C3orf38, ENO3, ANKRD12, TMEM209, APOL1, NEMF, SPINDOC, SMARCC1, ADAMTSL3, SON, GPAT4, TCERG1L, SLC4A7, IRF2, RNF114, SLC35E4, RFC1, SPTB, BTBD8, ZNF543, KCND3, ST3GAL3, ZNF394, OSMR, GNB1L, BNIPL, SHLD1, ZC3H15, PDE9A, RPUSD4, ARGLU1, RNF8, DDX24, MACIR, EML4, TIRAP, C9orf78
Column: 41392_2023_1511_MOESM2_ESM.xlsx-E6b_Regulatory_unit_top_genes-Unnamed_1300
Caption: to various clusters using well-established sets of marker genes (Fig. 3c and Supplementary Data **1**)  Supplementary Data 1

Genes (42): FBXO2, ZGRF1, PGBDF, EPHA7, GATC, C8orf34, ZNF608, PTGIS, AGER, IL17A, CILP2, HSPB3, PLEKHG1, DUSP1, PDE10A, RYR3, MT1G, IAPP, CYTL1, ACSS3, PGAM2, TRPV6, ELN, CLIC5, LMAN1, RAD54B, KLHL32, MYH7B, MT1F, PAX1, MYNN, RNASE3, VCAM1, SPOUT1, ALDH7A1, GRID1, H2AC8, CNMD, AADAC, ATP1A1, ELAC1, ZNF248
Column: 41392_2023_1511_MOESM2_ESM.xlsx-E6b_Regulatory_unit_top_genes-Unnamed_1301
Caption: to various clusters using well-established sets of marker genes (Fig. 3c and Supplementary Data **1**)  Supplementary Data 1

Genes (41): TRAIP, MPHOSPH9, ALG6, CEP250, MMP13, SLC25A19, SLC27A5, FBXL8, ZNF296, MMP10, UCHL3, RAB42, B3GNT8, SPC24, ANAPC2, ZNF418, BATF, NUP155, RAC3, HYKK, SLC16A14, DDO, TRAF6, TAF4B, TMEM150B, TTK, H2BC9, KHDC1L, SIRT3, GNGT2, GKAP1, NOMO2, RFC3, CENPN, FANCG, COQ3, DTWD1, TUBB, PRDM2, SLC9A5, PKMYT1
Column: 41392_2023_1511_MOESM2_ESM.xlsx-E6b_Regulatory_unit_top_genes-Unnamed_1302
Caption: to various clusters using well-established sets of marker genes (Fig. 3c and Supplementary Data **1**)  Supplementary Data 1

Genes (40): PSMA6, ZNF214, PLAT, HIRIP3, NPW, STOML1, RNPC3, TGDS, SLC46A2, ZNF816, PTPRS, PYCR3, GABBR2, COX10, ZNF729, MMP9, ZNF708, MT1M, HSD17B1, NCAPH2, AFG2B, RNF214, SCN3A, SEMA3E, TRPM7, MMP10, RCOR1, ITGA2, CAVIN4, CHRNA3, USPL1, HSDL1, ZG16B, ASB8, SERPINB9, ARID3B, BRWD3, ENO2, MTRR, MCPH1
Column: 41392_2023_1511_MOESM2_ESM.xlsx-E6b_Regulatory_unit_top_genes-Unnamed_1303
Caption: to various clusters using well-established sets of marker genes (Fig. 3c and Supplementary Data **1**)  Supplementary Data 1

Genes (46): H1-4, CENPL, CEP152, SRSF10, ATAD5, RFC5, HELLS, ANP32E, SP140, VPS33B, QSER1, E2F8, PCLAF, MIS18BP1, PRDM5, ATP11C, HMSD, RNGTT, PKN3, ART5, CASP9, KEL, POLE, GPC4, H1-1, TYRO3, HAUS7, SPC24, FANCA, KHDC1, ZNF567, H3C7, TCF19, DPYSL3, BTBD8, DHFR, PEG10, RFC3, BRIP1, PHF13, KNL1, FAHD1, H1-3, KIF15, MED9, BLMH
Column: 41392_2023_1511_MOESM2_ESM.xlsx-E6b_Regulatory_unit_top_genes-Unnamed_1304
Caption: to various clusters using well-established sets of marker genes (Fig. 3c and Supplementary Data **1**)  Supplementary Data 1

Genes (46): UQCC1, DUS3L, ZNF799, FRK, TMEM138, ARMC7, COXFA4L2, LTK, GRAMD1B, CARM1, RIOK2, GPRC5B, DAGLB, DISP1, ZNF680, MON2, ZNF436, PDPR, RAVER2, ALDH18A1, GLCE, CARD10, GZMB, TMEM175, PCDH17, ZNF71, EEF2KMT, TOP3A, CUL5, SP3, PDE8B, FITM2, ZNF189, MEPCE, DCAF8, MAST2, NBPF12, ACSS1, L3MBTL3, RNF38, DTWD2, ERGIC1, GOLGA8Q, ORC5, UBFD1, ABCA4
Column: 41392_2023_1511_MOESM2_ESM.xlsx-E6b_Regulatory_unit_top_genes-Unnamed_1305
Caption: to various clusters using well-established sets of marker genes (Fig. 3c and Supplementary Data **1**)  Supplementary Data 1

Genes (42): BLTP3B, PAXX, PRB1, PRRC2A, RNF223, ZNF862, DIAPH3, SLC25A32, PLPPR3, ARHGAP17, DOCK3, MED12, H2AC17, CFD, SLC24A1, FAM163A, ATP6V0D2, GPR85, NTS, CNNM2, ZNF302, KCNJ3, SLC41A1, CDC20B, SUZ12, ASAP3, MEF2C, TNNT3, TGFBRAP1, NUDT13, SLC7A6, KATNAL2, NEB, PCSK4, SH3BP5L, TMEM119, CFTR, ACOX3, NCAPG2, ZKSCAN3, ARVCF, ZCCHC3
Column: 41392_2023_1511_MOESM2_ESM.xlsx-E6b_Regulatory_unit_top_genes-Unnamed_1306
Caption: to various clusters using well-established sets of marker genes (Fig. 3c and Supplementary Data **1**)  Supplementary Data 1

Genes (41): ZNF510, CCN5, NIP7, RIMS1, EDIL3, RALGAPA1, GRAMD2B, ATF7IP, H2AC20, SLC4A4, CLCA2, ARHGEF9, COL4A2, CXCL6, ZMYM4, ZNF432, ANKRD45, PDPR, PTPRC, NUPR1, LTN1, ZNF90, PUS7L, SPNS3, VXN, CD207, IL33R, H1-4, PLOD3, AGK, SLC33A2, INSIG1, TUFT1, ZBTB3, SERPINB9, CARM1, TTC34, TRMT10B, MTX3, MCM8, DDX39B
Column: 41392_2023_1511_MOESM2_ESM.xlsx-E6b_Regulatory_unit_top_genes-Unnamed_1307
Caption: to various clusters using well-established sets of marker genes (Fig. 3c and Supplementary Data **1**)  Supplementary Data 1

Genes (43): CXCR3, AQP6, RNF223, ZNF25, AKR1B15, POLE, CLCA4, NRL, TMEM234, RGS1, VSIG8, ITGA4, BANK1, ST8SIA4, PYROXD1, NLRX1, NFS1, PDE11A, GYS1, SLC2A8, DAGLA, NEURL2, N4BP3, L1TD1, GZMK, RPAP1, RNF212, ZNF682, PDE1A, WNT3A, IL3RA, TFF1, MYRIP, TTC13, FNDC10, MBIP, EDN2, ALDH3B2, MAPK11, COL4A6, SLC25A42, ALDH1A1, CLEC2L
Column: 41392_2023_1511_MOESM2_ESM.xlsx-E6b_Regulatory_unit_top_genes-Unnamed_1308
Caption: to various clusters using well-established sets of marker genes (Fig. 3c and Supplementary Data **1**)  Supplementary Data 1

Genes (44): BICRAL, GAK, RXRB, FAM76B, ZNF512, ZNF704, VCPIP1, STRC, INCA1, SLC39A6, ZNF568, PXN, PINK1, POU5F1B, PRKD2, CDK13, COL8A2, KRT16, ZNF214, CHST3, KAT7, PPARGC1B, OSBPL5, GANAB, ZNF444, SMOC2, ANK2, SLX4, ZNF555, PSEN2, MS4A14, ZNF808, FAM120C, TBC1D5, SCNN1B, RPS6KA2, TAF5L, GNAS, KCTD7, TXNRD3, ZBTB40, ZNF682, TBC1D1, DGKQ
Column: 41392_2023_1511_MOESM2_ESM.xlsx-E6b_Regulatory_unit_top_genes-Unnamed_1309
Caption: to various clusters using well-established sets of marker genes (Fig. 3c and Supplementary Data **1**)  Supplementary Data 1

Genes (33): S1PR5, TBC1D5, SAA1, GPATCH8, ZNF708, CLCA1, NIPA1, ZNF462, CLCN2, ZNF90, POU3F1, IYD, SLC24A3, ZNF429, PIGZ, UCHL1, FGL2, TTI1, ABCC9, PPP1R9A, DCUN1D2, ZNF766, ISY1, SLC35E4, AGTPBP1, DNAJC12, EMC1, ATAD2B, TBCK, ELMO2, SELL, DDX59, CITED2
Column: 41392_2023_1511_MOESM2_ESM.xlsx-E6b_Regulatory_unit_top_genes-Unnamed_1310
Caption: to various clusters using well-established sets of marker genes (Fig. 3c and Supplementary Data **1**)  Supplementary Data 1

Genes (36): APOE, GUCA1B, CDK14, ZFR2, ATG10, AKAP3, DDX3Y, SLC29A4, FAM111B, CGNL1, RUSF1, H4C8, NARS2, DOK3, SHISA6, INPP5J, HSPA6, SWT1, ZNF425, POLI, IFT46, APBB3, P4HA3, NFAM1, FAM117B, LENG1, CPNE9, PCDHB10, CNKSR1, ZNF23, PDRG1, MIER3, DHODH, FBXO45, DCBLD1, RRAS
Column: 41392_2023_1511_MOESM2_ESM.xlsx-E6b_Regulatory_unit_top_genes-Unnamed_1311
Caption: to various clusters using well-established sets of marker genes (Fig. 3c and Supplementary Data **1**)  Supplementary Data 1

Genes (35): PCDHB10, ARMC6, HTR1F, DARS2, TMTC1, ZNF444, AVPI1, LARP1B, KRT81, ADPRM, MTPAP, DENND3, UTP25, BMP1, AMMECR1, ACSF2, FAM124A, FOXO4, COL9A2, DMGDH, DNAJC11, AP5S1, PLCXD3, SUV39H2, POMZP3, APBA3, PTMS, FUCA2, ALAS1, SDE2, NIBAN1, ANKRD24, CTU2, MKRN2OS, ZNF865
Column: 41392_2023_1511_MOESM2_ESM.xlsx-E6b_Regulatory_unit_top_genes-Unnamed_1312
Caption: to various clusters using well-established sets of marker genes (Fig. 3c and Supplementary Data **1**)  Supplementary Data 1

Genes (41): DMRTC1, GDA, HDAC6, ANKRD18A, PTCD3, MCM10, SLC9C2, RAPGEF4, FSIP2, SKP2, ZNF713, MCM9, OSBPL3, CNR1, GJC3, OR9A2, MAPKBP1, IRAK1BP1, CPLX2, DPY19L2, TPPP, PPP1R1A, LILRA6, ZNF667, ANKRD18B, DYDC1, ADAM33, H2BC12, RBPJ, CWF19L1, IL1R1, RAMP3, ACKR3, UNG, H3C8, CEP19, ROBO4, CA3, EHD3, WNT2B, GIPC2
Column: 41392_2023_1511_MOESM2_ESM.xlsx-E6b_Regulatory_unit_top_genes-Unnamed_1313
Caption: to various clusters using well-established sets of marker genes (Fig. 3c and Supplementary Data **1**)  Supplementary Data 1

Genes (40): ANKRD29, BBS7, ATP6V0D2, LRPAP1, TPRA1, ABCD1, TUBB2B, NPW, LGALS9B, GSK3B, CDKN1A, EIF2B2, EMP3, HAAO, NSUN4, CD63, TTI2, SMIM29, BORA, AMOT, NFKBIB, P2RX4, C11orf71, FNIP2, TMEM38B, CDA, ZNF540, SELENOS, INPP5F, PMP22, CHST6, TSPYL5, NDUFAF5, PI3, SLC15A4, SLAMF7, FXYD6, ZKSCAN5, TXNDC11, B3GAT3
Column: 41392_2023_1511_MOESM2_ESM.xlsx-E6b_Regulatory_unit_top_genes-Unnamed_1314
Caption: to various clusters using well-established sets of marker genes (Fig. 3c and Supplementary Data **1**)  Supplementary Data 1

Genes (41): ADM, PLEKHA8, CRLF1, LILRA2, MT1H, WNT4, MOB1B, C1orf50, GPD1, FARP1, ITGA8, ACTR3B, PLCXD2, FBXO8, CCDC74A, MFHAS1, EIPR1, SIK3, CCL14, MT1G, ACVRL1, VASH1, PTH2R, THNSL2, CXCL8, SLC8A2, IPO11, ULK1, PLEKHG4B, TTL, HSF1, EEPD1, APOBR, MYO7B, LPCAT2, MEFV, NCALD, ART5, DRC7, SLC35D4, ALKAL1
Column: 41392_2023_1511_MOESM2_ESM.xlsx-E6b_Regulatory_unit_top_genes-Unnamed_1315
Caption: to various clusters using well-established sets of marker genes (Fig. 3c and Supplementary Data **1**)  Supplementary Data 1

Genes (36): SCD5, S1PR2, MRTFB, EPB42, PRMT9, UPK1B, CCS, NIP7, PITPNA, DRAM1, ZNF92, B4GALNT3, MAN2A2, RCOR3, BMP7, GSN, VAV2, CDK5RAP2, CYP1B1, ACSS3, TLX2, ZNF333, FAM222A, C21orf91, TET3, MAGI2, PROSER1, TRMT5, RC3H1, VIPR1, NEDD4L, EXOC6B, TSKU, SETD2, MAK16, MRI1
Column: 41392_2023_1511_MOESM2_ESM.xlsx-E6b_Regulatory_unit_top_genes-Unnamed_1316
Caption: to various clusters using well-established sets of marker genes (Fig. 3c and Supplementary Data **1**)  Supplementary Data 1

Genes (51): PRPF40A, UBXN7, HNRNPD, HNRNPA2B1, MUL1, BCLAF1, UPF3B, IQGAP1, TRIM24, RHOT1, TFDP1, CCBE1, RHBDD3, FANCA, SFPQ, CDC27, PPARA, CTR9, TOP2B, SLC27A4, SRRT, HNRNPU, BPTF, NFE2L1, UBE3A, ZNF195, UQCC1, WDR3, PRKDC, GMPS, HNRNPAB, MTA3, SYNCRIP, CDK5RAP2, TARDBP, MYO9A, XPO1, ACIN1, BRIP1, FIP1L1, TRPM7, KCTD20, MCM3AP, EIF3A, TXN, PDCD11, YBX3, HIF1A, KMT5A, ZNF502, TAF15
Column: 41392_2023_1511_MOESM2_ESM.xlsx-E6b_Regulatory_unit_top_genes-Unnamed_1317
Caption: to various clusters using well-established sets of marker genes (Fig. 3c and Supplementary Data **1**)  Supplementary Data 1

Genes (39): POLR1E, PLCD3, TMEM270, SOBP, PRDM16, MPPED1, NINL, CLEC18A, H2BC5, ZNF775, KIAA1586, PRELID2, ZNF774, SAMSN1, NSUN6, ACSM3, REG4, CKMT1B, SLC9A9, TGFB2, BDKRB1, CEP68, ZNF551, ANKRD40, TMEM143, CAPN11, TAF9B, ZCCHC2, SAPCD2, BPIFB2, THBS1, SPSB1, CA10, LRRC40, TMCC3, TMPRSS7, HSPA2, SCRN3, ZNF585A
Column: 41392_2023_1511_MOESM2_ESM.xlsx-E6b_Regulatory_unit_top_genes-Unnamed_1318
Caption: to various clusters using well-established sets of marker genes (Fig. 3c and Supplementary Data **1**)  Supplementary Data 1

Genes (31): ACTR3B, ZNF529, CIB2, NMUR1, SLC19A1, FAM124A, SCN4B, CCDC169, MRC1, RNF224, ZBED6, CLDN15, SLC25A47, SLC22A16, FSAF1, KCNK5, MYH10, KIRREL3, ATP6V1B1, CCN2, SCGB2A1, BCLAF3, ADCY1, DLGAP3, GRP, SMAD9, BBOX1, PLSCR2, HEPH, ALKAL1, TMED1
Column: 41392_2023_1511_MOESM2_ESM.xlsx-E6b_Regulatory_unit_top_genes-Unnamed_1319
Caption: to various clusters using well-established sets of marker genes (Fig. 3c and Supplementary Data **1**)  Supplementary Data 1

Genes (35): C8A, ACY3, CNEP1R1, CDC50B, GRB2, ZNF879, OTOA, ATF7, EPDR1, UGGT2, PIK3R1, PABIR3, ZNF563, LOXL3, WDFY4, C2orf68, FBXO31, HAMP, G0S2, TST, HLA-G, KCTD20, ZNF831, EMP3, SPATA25, PARP16, EEA1, SLC12A8, ARNT, MYH10, ZNF773, FAM86B1, ZUP1, CYB5R5, C2orf69
Column: 41392_2023_1511_MOESM2_ESM.xlsx-E6b_Regulatory_unit_top_genes-Unnamed_1320
Caption: to various clusters using well-established sets of marker genes (Fig. 3c and Supplementary Data **1**)  Supplementary Data 1

Genes (34): MACO1, AGK, NRG4, PVALB, ELAC1, H1-2, LGR6, GIPC2, ZNF626, NPAS3, GOLGA6L9, MEX3A, STOX2, BRD8, MESP2, UTP23, DPP9, CCNE1, MDGA1, SLC7A7, CFAP47, CAMK1, TRIM65, TCTN2, KDM8, ZNF454, COL7A1, ZFP3, DFFA, CRLF1, SPRY2, NPPC, PPP2R3B, GJB7
Column: 41392_2023_1511_MOESM2_ESM.xlsx-E6b_Regulatory_unit_top_genes-Unnamed_1321
Caption: to various clusters using well-established sets of marker genes (Fig. 3c and Supplementary Data **1**)  Supplementary Data 1

Genes (39): MSMO1, TOE1, CFTR, BTBD2, TLR10, VPS54, RPS6KA2, RAPGEF6, MVD, SREBF2, STC1, SENP2, CDK8, LDLR, DEFB1, PACS2, SLC4A5, ZNF10, EME2, THSD7A, S100A12, FAM76B, DLG2, PPP1R12B, FAT2, PSEN1, ARRDC2, GNB1L, PDP2, HMGCR, RBM6, FMN1, PRDM10, IDI1, DNAJC27, P2RY11, THEM4, STRC, EXT1
Column: 41392_2023_1511_MOESM2_ESM.xlsx-E6b_Regulatory_unit_top_genes-Unnamed_1322
Caption: to various clusters using well-established sets of marker genes (Fig. 3c and Supplementary Data **1**)  Supplementary Data 1

Genes (40): MIP, PAX1, ECI2, NXT2, ENGASE, UVRAG, F8A1, COMP, ZNF234, KLHL23, ZNF253, THSD1, PCDH12, RGN, CXCL6, TBP, ASAP3, PLA2G2C, VPS13B, TMC1, ZNF497, HGD, EVA1A, RGS7BP, DNAH14, DDX19A, BNIP1, RALA, BANK1, ITGA4, CD163L1, MEST, MANBA, SLC5A7, KLC2, KCNK15, RBM4B, DEPP1, RNF212, RBM18
Column: 41392_2023_1511_MOESM2_ESM.xlsx-E6b_Regulatory_unit_top_genes-Unnamed_1323
Caption: to various clusters using well-established sets of marker genes (Fig. 3c and Supplementary Data **1**)  Supplementary Data 1

Genes (42): GLRA3, FAM3B, ZIK1, SLC9A9, VWA1, IDUA, PNOC, UBASH3A, DISP1, ZNF587B, ESR2, ALKBH8, PEBP4, MUC5B, MT1X, RABAC1, SLC12A8, HMGCS2, ZBTB16, XAB2, ACSS3, FAM177B, GOLM1, ZGLP1, RCCD1, LHFPL7, PTRH1, CBR3, CLGN, SPATC1, JCHAIN, SOSTDC1, DTWD2, COG3, CPLANE2, NLE1, KMT5C, B3GNT6, GPHRA, ZFYVE26, USP48, PPRC1
Column: 41392_2023_1511_MOESM2_ESM.xlsx-E6b_Regulatory_unit_top_genes-Unnamed_1324
Caption: to various clusters using well-established sets of marker genes (Fig. 3c and Supplementary Data **1**)  Supplementary Data 1

Genes (43): SPRY2, LRRCC1, BCHE, CAPNS2, ENDOD1, SBSPON, RAB3B, NAPB, CYB5R5, GDPD3, GABRB2, CYFIP2, AURKA, LAIR2, TIMP3, TMEM53, RCN3, HTRA3, CFAP20, UPF3B, HSD17B3, GAD1, MIB2, FOLR2, SOX13, CHRM1, SRARP, SLC6A4, RERGL, KRT72, FDCSP, S1PR3, COMMD10, TNXB, CEP128, NELFB, C12orf56, ID1, PAX1, ZFAND1, MED21, LIN7B, DHRSX
Column: 41392_2023_1511_MOESM2_ESM.xlsx-E6b_Regulatory_unit_top_genes-Unnamed_1325
Caption: to various clusters using well-established sets of marker genes (Fig. 3c and Supplementary Data **1**)  Supplementary Data 1

Genes (49): LTB, CD300C, ETFA, NDUFAF5, TALDO1, KLF4, VSIG4, CCDC106, CD74, GLIPR1, HLA-DRA, MAGEH1, MGST3, TRIM6, HLA-DQA2, HJURP, SERPINA1, PLD3, HLA-B, HTN3, FBP1, GALK2, EMC2, PRH2, ALOX5AP, HLA-DQA1, NXPE2, TCP11, ECHDC3, ANXA1, TXNDC15, PLBD1, CRYM, HLA-DRB1, CFD, HLA-DQB1, NIF3L1, GTF2B, C3orf70, SERPING1, HLA-DRB5, PRDX1, UGP2, RANBP3, LYAR, C6orf58, ITGA10, PRB2, HBEGF
Column: 41392_2023_1511_MOESM2_ESM.xlsx-E6b_Regulatory_unit_top_genes-Unnamed_1326
Caption: to various clusters using well-established sets of marker genes (Fig. 3c and Supplementary Data **1**)  Supplementary Data 1

Genes (42): NSUN3, TSLIG2, ARMC7, ELK1, JADE1, TMEM201, ELP1, DENND6A, RALGDS, RPRML, SBF1, FOXK2, STYK1, CCDC8, SLC52A1, GOLT1A, RTKN2, AGBL3, LPGAT1, TACR2, ASNSD1, CABYR, SERPINB5, ELMO2, LMOD3, ARID3B, NEURL1, LIPT2, ARVCF, CRYBG3, TAF13, TLCD1, IRX1, SEC14L3, TAL1, TIGD7, FN1, ATIC, CEACAM3, NRXN3, NAP1L3, HLF
Column: 41392_2023_1511_MOESM2_ESM.xlsx-E6b_Regulatory_unit_top_genes-Unnamed_1327
Caption: to various clusters using well-established sets of marker genes (Fig. 3c and Supplementary Data **1**)  Supplementary Data 1

Genes (37): MED13L, ADGRG6, ARL5B, FERMT2, KIAA0586, NHS, SULF1, MOGS, E2F8, GPC4, OBSCN, AMDHD1, CARF, ZZZ3, NEB, FKBP5, ANKRD34A, PIGU, ATAD2, MDP1, SIN3B, DEMA1, VAV2, ACAT1, SLX4, SRPRB, DRAXIN, SAE1, TAF2, ZNF669, PER3, HLF, USP42, RBM20, WDHD1, FLRT3, CAPN12
Column: 41392_2023_1511_MOESM2_ESM.xlsx-E6b_Regulatory_unit_top_genes-Unnamed_1328
Caption: to various clusters using well-established sets of marker genes (Fig. 3c and Supplementary Data **1**)  Supplementary Data 1

Genes (41): FHIP1B, SGCB, TLL1, RAET1G, PRDM15, HIGD1B, CPEB1, CCN5, PGF, TMPRSS3, GP9, AGTPBP1, DEFB1, LMCD1, COXFA4L2, GPR20, LRRC2, TMEM144, PKNOX2, SLC4A8, APBB2, ANKIB1, ANAPC4, MIEF1, CALML5, GPM6A, WNK4, SLC23A1, CFAP184, DHRS2, TMPRSS7, FGFBP1, CYP2U1, RGS5, PDGFRB, RSPH10B2, SPRR1A, KRT10, CYP26A1, KRT40, ABLIM3
Column: 41392_2023_1511_MOESM2_ESM.xlsx-E6b_Regulatory_unit_top_genes-Unnamed_1329
Caption: to various clusters using well-established sets of marker genes (Fig. 3c and Supplementary Data **1**)  Supplementary Data 1

Genes (39): GINS3, RBL1, CA13, ZNF436, C17orf107, IGSF22, TMEM129, RGS7BP, CLCA2, TMOD2, PPM1L, PDIA4, GMNC, SRCIN1, ZNF189, FUT8, YEATS2, YY2, ADH1A, SLC12A8, BMPR1A, ARHGEF2, SLC41A2, SLC2A9, SERHL2, RIMS1, LGALS4, FOXJ2, DIP2C, GABRB3, IRX5, OGFOD3, C1orf167, EMX2, OSR1, PARP16, GLI2, TDRD1, ECE2
Column: 41392_2023_1511_MOESM2_ESM.xlsx-E6b_Regulatory_unit_top_genes-Unnamed_1330
Caption: to various clusters using well-established sets of marker genes (Fig. 3c and Supplementary Data **1**)  Supplementary Data 1

Genes (41): PHKA1, OLFM2, HERC3, TLL1, C18orf32, CENPA, ZNF443, NEMP2, FBXL19, RNF150, EVPLL, TRIM52, INTS7, NLGN4Y, MDC1, MCM5, PAQR7, EPOP, FUT1, TMEM97, DHRS9, ZNF625, KLB, R3HDM1, PATL2, ANXA13, NBPF12, ZNF700, EDN1, CXCL1, CPT1B, ZNF738, UNG, ZNF573, CDCA7, DDX39B, PALB2, ZNF181, ABCA12, RNF125, TPMT
Column: 41392_2023_1511_MOESM2_ESM.xlsx-E6b_Regulatory_unit_top_genes-Unnamed_1331
Caption: to various clusters using well-established sets of marker genes (Fig. 3c and Supplementary Data **1**)  Supplementary Data 1

Genes (47): RRM2, ZWINT, ZDHHC15, COA7, E2F2, FANCD2, PBLD, MXRA7, UNG, MCM5, PAICS, ELAPOR2, RAD54L, TNFRSF10A, SHOC1, FST, PUS7, RMI2, CDCA5, TEDC2, WDR76, CMSS1, SERPINB5, ZNF367, GINS1, PCLAF, UMPS, TBX18, PDE1A, PAN3, DSN1, NCDN, TYMS, SAC3D1, CDT1, ADGRF4, TK1, SEC24C, DHX9, POLE, PRIM1, PARPBP, CENPN, MCM10, CCNE2, FANCC, CDK4
Column: 41392_2023_1511_MOESM2_ESM.xlsx-E6b_Regulatory_unit_top_genes-Unnamed_1332
Caption: to various clusters using well-established sets of marker genes (Fig. 3c and Supplementary Data **1**)  Supplementary Data 1

Paper: PMC10256976 (part 25 of 42)
